Paper: PMC9225035
Source: Rummagene, which extracts columns of genes from supplementary tables. Genes are given as human symbols even where the study used another organism, and not in the table's order.

Column: ijms-23-06859.nxml--UniProt_ID
Caption: (GO.0005198) and “structural constituent of cytoskeleton” (GO.0005200): γ-actin, β-tubulin, filamin-A, α-tubulin, moesin and talin (**Table 2**)  Cystoskeleton proteins identified by MS analysis using the Proteome Discoverer software. Corresponding peptides were obtained after biochemical treatments of the captured cytoplasmic proteins from MDA-MB-231 breast cancer cells on AB186-hybridized SPR chip. # Peptides: number of different peptides corresponding to a unique protein. Mascot Score: statistical score based on the probability that the peptides from the sample match those in the selected protein databaseACTG1TUBBFLNATUBA1CMSNTLN1
Genes (6): ACTG1 FLNA MSN TLN1 TUBA1C TUBB
